Paper: PMC10594882
Source: Rummagene, which extracts columns of genes from supplementary tables. Genes are given as human symbols even where the study used another organism, and not in the table's order.

Column: 13073_2023_1246_MOESM3_ESM.xlsx-S1_Syndromic_HCM-Unnamed_1
Caption: structured representation of the resulting data is available in the Additional files 2 and **3**  Additional file 3: Table S1. A table showing the curation of syndromic forms of (hypertrophic) cardiomyopathy that can have isolated left ventricular hypertrophy as the presenting feature: structured representation of inheritance, allelic requirement, disease-associated variant consequence, and variant classes reported with evidence of pathogenicity for each gene-disease pair. Tables S2–S5. Details of the filtering process of each pipeline for the 3 datasets (Table S2 - Set 1, Table S3 - Set2a and Table S4 -Set2b). Details of the demographics of the cohorts used in Set2a and Set2b are available in Table S5. Tables S6–S8. The same information that is presented in Additional File 2 is included here in xls format. Table S6. (CardiacG2P) includes a structured representation of inheritance and mechanism data for all curated gene-disease pairs. In addition this also includes information for 7 genes related to a syndrome where LVH is seen only with overt syndromic features. Table S7. (Narr_sum) has narrative summaries for each gene-disease pair as plain free text. Table S8. (Other_limited) is a list of gene-disease pairs where there is no established relationship (gene disease validity assertion from ClinGen); these are included for completeness
Genes (12): ALPK3, CACNA1C, DES, FHL1, FLNC, GLA, LAMP2, PRKAG2, PTPN11, RAF1, RIT1, TTR

Column: 13073_2023_1246_MOESM3_ESM.xlsx-S6_CardiacG2P-Gene
Genes (52): ABCC9, ACTC1, ALPK3, BAG3, CACNA1C, CALM1, CALM2, CALM3, CASQ2, CRYAB, DES, DSC2, DSG2, DSP, FHL1, FLNC, FXN, GAA, GLA, JUP, KCNE1, KCNH2, KCNJ2, KCNQ1, LAMP2, LMNA, MYBPC3, MYH7, MYL2, MYL3, MYO6, PKP2, PLN, PRKAG2, PTPN11, RAF1, RBM20, RIT1, RYR2, SCN5A, SLC22A5, SLC25A4, SLC4A3, TECRL, TMEM43, TNNC1, TNNI3, TNNT2, TPM1, TRDN, TTN, TTR

Column: 13073_2023_1246_MOESM3_ESM.xlsx-S8_Other_Limited-Gene
Genes (81): ABCC9, ACTC1, ACTN2, AKAP9, ANK2, ANKRD1, CACNA1C, CACNA2D1, CACNB2, CALR3, CAV3, CDH2, CSRP3, CTF1, CTNNA3, DES, DSG2, DTNA, EYA4, GATAD1, GPD1L, HCN4, ILK, JPH2, KCND3, KCNE1, KCNE2, KCNE3, KCNE5, KCNH2, KCNJ2, KCNJ5, KCNJ8, KLF10, LAMA4, LDB3, LMNA, MYBPC3, MYH6, MYH7, MYL2, MYL3, MYLK2, MYOM1, MYOZ2, MYPN, NEBL, NEXN, NKX2-5, OBSCN, PDLIM3, PKP2, PLEKHM2, PLN, PRDM16, PSEN2, RANGRF, RYR2, SCN10A, SCN1B, SCN2B, SCN3B, SCN4B, SCN5A, SGCD, SLMAP, SNTA1, TBX20, TCAP, TGFB3, TJP1, TMPO, TNNC1, TNNC2, TNNI3, TNNI3K, TNNT2, TPM1, TRPM4, TTN, VCL
